Paper: PMC12503376
Gene lists read by software from the paper's tables and supplementary files (Rummagene). Names were converted to human gene symbols, whatever the organism studied; row order is not kept.

Column: pr5c00505_si_003.xlsx-Table_S2_Identified_proteins-Unnamed_3
Genes (23): RPL38, H2AC20, HSPE1, CFL1, TNNI3, COX5B, TMSB10, RPS23, TMSB4X, TNNT2, TNNC1, COX6B1, ACTC1, CALM1, MYL7, PPIA, TNNI1, MYL3, MYL4, PTMS, SOD1, MYL2, TPM1
